Paper: PMC12106532
Gene lists read by software from the paper's tables and supplementary files (Rummagene). Names were converted to human gene symbols, whatever the organism studied; row order is not kept.

Column: SupplementaryFile1.pdf-1-Antibody
Genes (25): CCR2 CCR4 CCR7 CD14 CD160 CD19 CD244 CD28 CD33 CD4 CD8A CTLA4 CX3CR1 CXCR3 CXCR5 FUT4 GATA3 IL17A IL2 IL4 IL6 KLRB1 NCAM1 TIGIT TNF

Column: SupplementaryFile1.pdf-2-Marker
Genes (14): CCR7 CD14 CD160 CD19 CD27 CD38 CD4 CD8A CX3CR1 CXCR3 FUT4 IL17A SDC1 TIGIT
